Paper: PMC12141389
Gene lists read by software from the paper's tables and supplementary files (Rummagene). Names were converted to human gene symbols, whatever the organism studied; row order is not kept.

Column: 277_2025_6392_MOESM1_ESM.docx-0-Supplemental_Table_1_IBMFS_Genes_Included_in_NGS-Based_Target_Gene_Panels_1
Genes (11): PARN, NOP10, CTC1, WRAP53, RTEL1, DKC1, TINF2, ACD, TERT, DCX, NHP2

Column: 277_2025_6392_MOESM1_ESM.docx-0-Supplemental_Table_1_IBMFS_Genes_Included_in_NGS-Based_Target_Gene_Panels_2
Genes (13): RPL5, RPS10, GATA1, RPL11, RPS26, RPL27, RPS29, RPS7, TSR2, RPL26, RPS19, RPS24, RPL35A

Column: 277_2025_6392_MOESM1_ESM.docx-0-Supplemental_Table_1_IBMFS_Genes_Included_in_NGS-Based_Target_Gene_Panels_3
Genes (11): SRP54, JAGN1, VPS45, CLPB, CSF3R, TCIRG1, GFI1, ELANE, HAX1, G6PC3, WAS

Column: 277_2025_6392_MOESM1_ESM.docx-0-Supplemental_Table_1_IBMFS_Genes_Included_in_NGS-Based_Target_Gene_Panels_7
Genes (21): MSH6, EPCAM, CXCR4, BLM, STN1, PMS2, ATM, SAMD9, NBN, SAMD9L, MSH2, NF1, SH2B3, GATA2, CREBBP, STK4, POT1, DNAJC21, VPS13B, MLH1, SLC37A4

Column: 277_2025_6392_MOESM1_ESM.docx-0-Supplemental_Table_1_IBMFS_Genes_Included_in_NGS-Based_Target_Gene_Panels_8
Genes (7): PAX5, DDX41, ETV6, CEBPA, PTPN11, RUNX1, TP53
